Paper: PMC7679428
Source: Rummagene, which extracts columns of genes from supplementary tables. Genes are given as human symbols even where the study used another organism, and not in the table's order.

Column: 13205_2020_Article_2406.nxml--Gene_Symbol
Caption: Using the miRNet database, target gene–miRNA regulatory network for up-regulated genes had 100**8**  TF—target gene interaction tableKLRF2CD1ATNFRSF4MMECXCL12DEFB1STAT5ATNFRSF10CC1SIL26ICAM4FCGRTGATA3BCL2L11EOMESIFNA2CTSSGPILTAPPBPIL12BCD80DEFB4AHLA-DPB1HLA-DQA1C1RSKICR2C8AFCGR2BXCR1IL13CCL15IRAK4ITLN1TLR9LCKCD82PAX5PLA2G2EICOSLGIDO1LGALS3MASP2CD19CD48CEBPBCD8AIL22PTAFRSELEPOU2F2EDNRBIFNAR1TNFRSF14BTKPIGRBATF3IL4ITGAEPTPN6THY1CSF2IL23AMIFSPP1STAT6CCL22CD209HLA-DOBICAM2IL2S1PR1PDGFB
Genes (314): CD59, LILRA2, DEFB1, TCF4, IL6R, IKBKB, PECAM1, IL2, CD82, TRAF2, PPBP, ITGAE, CCL11, SKI, FCAR, HLA-A, ITLN2, ATG7, CCL15, TAL1, CCL24, RAG1, IL17F, HAMP, CCR8, HLA-DQA1, CCL19, CXCR1, IL4R, VCAM1, C2, LCK, BTK, IFNAR2, MBP, C8A, TIRAP, C1S, SOCS1, AIRE, ZAP70, CD83, EBI3, CCR10, PTPN6, TNFRSF14, RELA, CD99, IRGM, DEFB103B, KIT, FCGRT, HLA-DRB1, IL13RA1, HRAS, TLR9, HLA-DMA, LGALS3, CD55, MAP4K4, MAP4K2, TGFBR1, CEACAM1, MS4A1, CD44, IRF5, CEBPB, CD9, SPP1, PTAFR, CD48, FN1, TRAF3, IL2RG, C1QBP, PLAU, MASP1, CXCL13, BID, CASP3, MIF, ELP1, LTB4R, TNFRSF9, IL1RAP, IL17A, MAPKAPK2, IL23A, LCP2, NLRP3, CD46, ITLN1, S1PR1, CSF3R, IL27, CARD9, TRAF6, CXCR2, ATG10, SLC2A1, DUSP4, SELE, POU2F2, CCL5, IRF7, SERPING1, IL36R, LILRB5, IL7, BCL2L11, CD86, IL12B, CD1A, IFNL1, CCR5, BTLA, LILRA1, KIR3DL3, KLRC1, ICAM3, CSF2, IL22RA2, IL13, CCL26, IL16, CCR1, CLEC7A, LILRA6, HLA-DPB1, ILF3, LIF, TNFRSF4, GP1BB, PLA2G2A, IRAK4, CUL9, LAG3, CCL7, IL10RA, VTN, TFRC, CD79A, C6, NT5E, IRF8, TCF7, IL5, CD79B, GZMB, RAG2, CD34, SLAMF6, BST2, CTNNB1, IL26, ICOSLG, IL12A, HLA-DOB, MAPK11, JAK1, STING1, CCL16, IL18RAP, SIGIRR, C9, TNFSF12, IFNAR1, CCRL2, STAT5B, CD244, DEFB4A, THY1, LILRB2, IL4, TIGIT, STAT1, JAK2, CD19, TLR2, GNLY, LTA, CD8A, CCR6, C7, MME, IL6, IFI35, IKZF2, CSF1R, IL18R1, PLA2G2E, RUNX1, PTPN22, FCER1A, CFD, LILRA3, EDNRB, IL10, FCGR2A, IKZF1, GPI, IL22, SELPLG, STAT6, CCL18, CXCL11, ZEB1, CTSS, GATA3, SLAMF7, CTLA4, IFNG, CCL13, STAT3, ICAM5, CD40, IDO1, ABL1, HLA-DRA, B3GAT1, MX1, KLRD1, IL21, TRAF4, GPR183, CCND3, HLA-C, HLA-DPA1, RELB, CD247, IFNB1, IL9, CX3CR1, CXCL12, TBX21, HLA-DQB1, IL20, ITGAL, FYN, IKBKE, SMAD5, CD80, ATG5, CD209, CD74, ETS1, AICDA, KLRF2, TP53, EGR1, CTSC, IFIH1, DPP4, GBP1, STAT4, IFNL2, CD22, CCL22, FCGR2B, PSMB10, CD3E, CFI, C4BPA, RTRAF, PDGFB, KLRB1, STAT5A, BATF3, TOLLIP, IFNA2, PDCD1, NOS2, KLRK1, XCL1, CDH5, RORC, TAGAP, MASP2, MAP4K1, BCL2, NFIL3, PTK2, PSMB9, MBL2, IL17B, PTGER4, BCAP31, IL19, TNFRSF10C, ICAM2, IKZF3, CCL20, HLA-B, C8B, ZBTB16, ICAM4, CSF2RB, CX3CL1, ITGB2, EGR2, IL3, XCR1, GFI1, TNFRSF13C, EOMES, CR2, HLA-DMB, XBP1, C1R, TGFBI, CLEC6A, PAX5, ARHGDIB, PIGR

Column: 13205_2020_Article_2406.nxml--Node
Genes (276): CD209, TCF4, NOS2, IKBKB, ELP1, HLA-DQA1, ICOSLG, ICAM2, CD40, MASP1, CTNNB1, CD9, IL21, CD79B, ATG7, CD55, IRF5, CD34, MS4A1, XCL1, ILF3, CCR10, DEFB1, PPBP, IL18R1, ICAM4, PSMB10, FCER1A, PAX5, ITLN1, IL23A, SIGIRR, AICDA, TRAF3, IL6R, SKI, DUSP4, GBP1, POU2F2, TLR9, IFNB1, CEBPB, IL19, STAT5A, LIF, IKZF2, TP53, HLA-DPB1, ATG10, LGALS3, LCK, IL16, KLRB1, FCGRT, MAP4K2, FN1, ZEB1, MX1, TNFRSF9, PLAU, CCR6, EDNRB, HRAS, IL5, LAG3, IL13RA1, IL2, CSF3R, CXCR2, PIGR, IL12A, CTSS, CXCL13, BTLA, CASP3, STAT3, STAT5B, CFI, HLA-DMB, THY1, IL13, CD80, IRF8, CD79A, C4BPA, CSF2, FCAR, IL4R, TNFRSF4, GATA3, FYN, TBX21, NLRP3, IFNG, TIGIT, RELA, BCL2L11, KIT, CR2, C8B, ITGB2, TCF7, IFI35, C2, SERPING1, MIF, BCAP31, CCL19, IL17F, IFNAR2, NT5E, DEFB103B, VTN, TGFBR1, KLRD1, HLA-DMA, FCGR2A, PTPN22, IL27, CLEC7A, SLC2A1, STAT1, CCL20, HLA-DRA, MASP2, RELB, SELE, SPP1, CFD, IL10RA, HLA-DRB1, IL18RAP, HLA-DQB1, DEFB4A, CXCR1, MAP4K4, GPR183, CCL13, C8A, IL20, C1QBP, IL6, GFI1, CD48, IL2RG, FCGR2B, S1PR1, PTGER4, SLAMF6, RAG1, TGFBI, LTB4R, ITGAL, ZAP70, MBP, CCR5, SELPLG, CD82, PSMB9, CARD9, IRAK4, IL17A, CD99, GZMB, CCL22, CD19, ATG5, PDGFB, ICAM3, MAPK11, HLA-B, TFRC, C9, STAT6, C7, CD44, TRAF2, IL4, HLA-DOB, CD3E, EOMES, KLRK1, TOLLIP, IKZF1, GP1BB, CD244, CUL9, BST2, BID, DPP4, SMAD5, IL12B, IRF7, C6, EGR1, MAPKAPK2, LCP2, CCR8, TNFRSF13C, XCR1, IL36R, IL22RA2, BTK, TRAF4, JAK2, PTK2, IL7, NFIL3, PTPN6, CD1A, TIRAP, CD86, IFNAR1, TLR2, ARHGDIB, SLAMF7, VCAM1, EGR2, HLA-A, ITGAE, CD247, XBP1, ETS1, TRAF6, EBI3, STAT4, ABL1, KLRC1, HLA-C, BCL2, CD83, IFIH1, JAK1, CD8A, CCL7, IL10, AIRE, CXCL12, CD59, CCL11, CTSC, MME, RAG2, CSF1R, CDH5, ICAM5, ZBTB16, CEACAM1, PLA2G2A, IFNA2, SOCS1, CXCL11, IL3, CD74, RORC, CSF2RB, CCND3, MAP4K1, LILRB2, CD46, RUNX1, TAL1, CCR1, IKZF3, IL22, TNFRSF10C, IL1RAP, CD22, PTAFR, IDO1, GPI, MBL2, PDCD1, LTA, TNFRSF14, BATF3

Column: 13205_2020_Article_2406.nxml--Target_Genes
Genes (59): CUL9, CCND3, XBP1, TRAF6, IFNAR2, TP53, ITGB2, KLRD1, IKBKB, CD99, ATG10, TRAF2, JAK1, TLR2, STAT5B, SMAD5, STAT3, C2, IRF5, CTNNB1, IFIH1, CLEC7A, MAP4K2, C1QBP, RUNX1, ZBTB16, TBX21, HLA-A, JAK2, IRF7, ATG5, CCRL2, CCL5, FYN, IL18R1, KLRC1, PSMB9, CCR1, IL18RAP, MX1, SERPING1, PDCD1, GBP1, SOCS1, ITGAL, LILRB2, ABL1, IKZF1, ZAP70, GFI1, IKZF3, CCR5, STAT1, KLRK1, NLRP3, GP1BB, HRAS, IKBKE, STING1

Column: 13205_2020_Article_2406.nxml--Target_Genes_1
Genes (184): ICAM5, EGR1, CD80, PTPN22, STAT6, TNFSF12, CTSS, BATF3, PAX5, PLA2G2E, CD46, RORC, IL6R, KLRB1, CD86, CCL20, RAG1, LILRB5, TCF4, HLA-DRA, VTN, LILRA3, MBP, CTLA4, CXCL11, ICAM3, IL36R, CXCL13, MS4A1, IL2, IL20, FCAR, SKI, PLAU, CD40, CD8A, TIGIT, EGR2, KIT, CD9, CD83, CD19, ILF3, IL17A, CD22, LILRA1, C1R, HLA-C, IL4, IL23A, PTAFR, RELA, LIF, CD59, ARHGDIB, IRAK4, C8A, CDH5, IL13RA1, CCL26, TRAF3, RTRAF, IL12B, IL3, CSF1R, VCAM1, SELPLG, POU2F2, NFIL3, ETS1, IL22, TGFBR1, PTGER4, BTLA, TAL1, TNFRSF13C, FCGR2B, TNFRSF9, SELE, EOMES, ICAM4, IFNAR1, MAP4K4, BCAP31, IL5, IL7, CCR6, IDO1, MAPKAPK2, S1PR1, CXCR2, SPP1, HLA-DRB1, IL6, MASP1, CCL19, IL4R, LGALS3, MIF, CD3E, CD79A, C7, GPI, HLA-DMA, CX3CL1, IL10, B3GAT1, TAGAP, IL27, NOS2, FCGRT, TRAF4, BCL2, CCL7, FCGR2A, TOLLIP, BID, CASP3, MAPK11, STAT5A, C1S, FN1, PPBP, LILRA2, RELB, IL13, CXCR1, GPR183, ICAM2, IKZF2, DUSP4, MME, CCL24, PIGR, SIGIRR, ATG7, GATA3, CTSC, NT5E, AIRE, HLA-DPA1, LTA, IL1RAP, CD209, ICOSLG, TIRAP, TGFBI, CXCL12, CCL15, IL10RA, PTK2, C6, HLA-DQA1, CFI, BCL2L11, IRF8, CCL16, CEBPB, CCL22, SLC2A1, THY1, TFRC, CCL11, IL12A, CR2, HLA-DOB, LCK, DEFB4A, CD82, CD34, IFNG, HLA-B, MBL2, ZEB1, EBI3, CD244, CD55, TCF7, IFNB1, PDGFB, BTK, CD44, AICDA, PTPN6

Column: 13205_2020_Article_2406.nxml--TF
Genes (72): KLF5, ELK4, GATA1, ARID3A, SOX17, FOS, NR2F1, MAX, NFIC, HNF4A, PAX2, EGR1, FOXF2, SREBF2, PDX1, USF2, TP63, ELK1, NKX3-1, ZNF354C, PPARG, NKX3-2, NFKB1, SRF, FOXL1, CEBPB, HINFP, PRDM1, POU2F2, NR4A2, RUNX2, JUN, SPIB, GATA3, USF1, NFIL3, SRY, E2F6, FEV, EN1, RELA, IRF2, SP1, NRF1, BRCA1, SREBF1, NFYA, FOXA1, TFAP2C, NR3C1, JUND, NR2E3, MEF2A, ESR1, E2F1, E2F4, MYB, REL, SOX10, SOX5, GATA2, PRRX2, HNF1B, TEAD1, ELF5, CREB1, TFAP2A, FOXC1, HOXA5, TFCP2L1, YY1, FOXI1

Column: 13205_2020_Article_2406.nxml--Target_Gene
Genes (58): KLRK1, CCR1, CCL5, GP1BB, CCND3, JAK2, ZBTB16, ATG10, CUL9, NLRP3, IKZF3, IKBKE, SLAMF7, MAP4K2, GZMB, TRAF2, IFI35, STAT1, CD99, RUNX1, ITGAL, PSMB9, GBP1, STAT3, TRAF6, TLR2, LTB4R, IKZF1, GFI1, SMAD5, CTNNB1, IFNAR2, JAK1, LCP2, HRAS, STAT5B, CLEC7A, CD247, HLA-A, IRF7, CEACAM1, MX1, IRF5, LILRA6, CX3CR1, ATG5, FYN, ABL1, GNLY, KLRD1, C1QBP, IL18RAP, CCRL2, C2, ITGB2, IL2RG, IL18R1, MAP4K1

Column: 13205_2020_Article_2406.nxml--TF_1
Genes (74): SRF, USF1, STAT1, FOS, TFAP2C, NR3C1, PDX1, NFATC2, IRF2, HNF1B, E2F6, SOX17, USF2, ELF5, RUNX2, ELK1, MAX, TP63, NKX2-5, NFYB, SREBF1, FEV, GATA1, ELK4, PAX2, HOXA5, NFIC, NRF1, FOXL1, FOXA1, SOX5, SOX10, ESRRB, NKX3-2, NR4A2, EN1, GATA2, CREB1, JUN, FOXC1, FOXF2, SREBF2, PRRX2, HNF4A, PPARG, BRCA1, ZNF354C, FOXI1, ESR2, JUND, TP53, NR2F1, TFAP2A, KLF5, SP1, ZFX, FOXD1, NFKB1, ESR1, SPIB, ARID3A, YY1, MEF2A, E2F1, HINFP, PRDM1, NFYA, NR2E3, E2F4, MYB, STAT3, SRY, TEAD1, REL

Column: 13205_2020_Article_2406.nxml--Target_Gene_1
Genes (74): SELE, CD82, S1PR1, IRAK4, MASP2, CD209, PTPN6, THY1, ICAM2, IDO1, LCK, CTSS, TNFRSF14, IFNAR1, LGALS3, LTA, C1R, POU2F2, PPBP, ITGAE, ITLN1, GPI, SKI, DEFB1, TNFRSF4, IL26, EOMES, CD19, GATA3, CXCL12, CSF2, CR2, PLA2G2E, FCGRT, CCL22, IL4, TLR9, IFNA2, FCGR2B, BATF3, PTAFR, IL13, BCL2L11, ICAM4, STAT5A, HLA-DOB, EDNRB, HLA-DQA1, KLRF2, CEBPB, IL23A, CD8A, IL12B, CD48, XCR1, C8A, CD1A, IL2, BTK, STAT6, PIGR, C1S, MME, CD80, DEFB4A, PDGFB, PAX5, MIF, IL22, HLA-DPB1, CCL15, ICOSLG, TNFRSF10C, SPP1
